Paper: PMC7287100
Gene lists read by software from the paper's tables and supplementary files (Rummagene). Names were converted to human gene symbols, whatever the organism studied; row order is not kept.

Column: 41598_2020_Article_66331.nxml--OMIM
Caption: of the target region increased with DNA fragment length, from 18% to 52% (Table **9**)  Top 20 OMIM genes showing the best improvement in genotypabilitySRPS26RPL15RPL21RPSAGCSHHNRNPA1CISD2IFNL3LEFTY2BMPR1ARPS23ISCA1ALG10IFITM3PTENBANF1HLA-ARPS28RP9CYP11B1
Genes (20): RPS28, RPL15, RPSA, BANF1, ALG10, RPS26, IFITM3, BMPR1A, HLA-A, IFNL3, HNRNPA1, PTEN, CISD2, GCSH, CYP11B1, RP9, RPS23, ISCA1, RPL21, LEFTY2
